Paper: PMC11033280 (part 1 of 5)
Source: Rummagene, which extracts columns of genes from supplementary tables. Genes are given as human symbols even where the study used another organism, and not in the table's order.

Column: 41392_2024_1804_MOESM3_ESM.xlsx-CM-Unnamed_0; 41392_2024_1804_MOESM3_ESM.xlsx-CM-gene
Genes (665): AAK1, ABCC5, ABCD3, ABHD18, ABHD2, ABLIM1, ACACB, ACAT1, ACO2, ACOT11, ACSS1, ACSS2, ACSS3, ACTA1, ACTC1, ACTN2, ACTN4, ACYP2, ADAM23, ADCY5, ADCY6, ADCY9, ADGRA3, ADGRL2, ADHFE1, ADK, ADPRHL1, ADRA1A, AFG3L2, AGBL4, AGL, AIG1, AKAP13, AKAP6, ALPK2, ALPK3, ANK1, ANK2, ANK3, ANKRD1, ANKRD2, ANKRD26, ANO5, AOPEP, AP1S2, AQP7, AR, ARMH3, ART3, ASAH1, ASB10, ASB11, ASB15, ASB18, ASB2, ATAD2, ATF7IP2, ATP11A, ATP1A2, ATP1B1, ATP1B3, ATP2A2, ATP5F1A, ATP5MG, ATXN1, B3GALNT2, B3GLCT, B4GALNT3, BCKDHB, BCL11A, BCL2L13, BCO2, BDH1, BDNF, BMPR1A, BMPR1B, BSG, BZW2, C19orf18, C3orf52, CACNA1C, CACNA2D3, CACNB2, CADM1, CADPS, CAMK2B, CAMK2D, CAND2, CAP2, CASQ2, CASZ1, CCDC141, CCNJL, CCSER1, CDC14B, CDH13, CDH2, CDIN1, CDK18, CDK6, CEP85, CERS4, CERS6, CFAP61, CHCHD3, CHPT1, CHRM2, CKM, CKMT2, CLCN3, CLIC5, CMYA5, CNKSR3, CNN1, COBL, COL19A1, COL23A1, COL4A5, COQ8A, CORIN, COX10, COX5A, CPEB3, CPEB4, CPED1, CPNE4, CPNE5, CPVL, CRADD, CREM, CRPPA, CRYM, CSDC2, CSRP3, CTNNA3, CTNNBIP1, CTNND2, CXADR, CYFIP2, CYP2J2, CYRIB, DAG1, DAPK2, DENND2C, DENND5B, DES, DGKG, DGLUCY, DHRSX, DIP2C, DLG2, DMD, DOCK3, DOK7, DPF3, DPY19L2, DSP, DTNA, DTWD2, DYNC1I1, DYSF, ECSIT, EEF1A2, EFNA5, EGF, ELL2, ENAH, ENTREP1, EPB41, EPB41L4B, EPM2A, EPS15L1, ERBB4, ESRRA, ESRRB, ESRRG, ETFDH, EXOC6, EXOC6B, EXOG, EXTL3, EYA1, EYA4, FABP3, FAM13B, FASTKD1, FAT1, FBN2, FBXL17, FBXO32, FBXO40, FGD6, FGF12, FHIP1A, FHIT, FHL1, FHL2, FHOD3, FILIP1, FILIP1L, FLNC, FN3K, FNDC3A, FNIP2, FOCAD, FOSL2, FRAS1, FRK, FRMPD4, FRY, FSD2, FYB2, GABARAPL1, GABRB1, GALNT17, GARNL3, GAS2, GATA4, GATA6, GBE1, GBX1, GCNT2, GCOM1, GMPR, GNG7, GOLGA4, GOT1, GPAT3, GPC5, GPD1L, GPI, GPNMB, GRAMD1B, GRAMD4, GREB1, GREB1L, GRIK2, GRIP2, GRK4, GRXCR2, GTF2IRD1, GYS1, HACD1, HADH, HADHA, HADHB, HDAC5, HDAC9, HMGB1, HOMER1, HOOK2, HOPX, HS6ST3, HSDL2, HSPB7, HSPB8, ICA1, IDH2, IDH3A, IFRD1, IGF1R, IGSF9B, IL1RAPL1, INPP4B, IP6K3, IQCJ-SCHIP1, IRF2, ITGA9, ITGAV, ITPK1, ITPRIP, JAZF1, JPH1, JPH2, JUP, KANK1, KBTBD12, KCND3, KCNIP2, KCNK1, KCNQ1, KIF1C, KIF21A, KIF26B, KLHL24, KLHL3, KLHL31, KLHL7, KLRD1, LAPTM4B, LARGE1, LARP4, LCLAT1, LDB3, LIMCH1, LIN9, LMO7, LMOD2, LMOD3, LNPK, LPL, LRIG1, LRRC1, LRRC2, LRRC39, LRRFIP1, LRRFIP2, LTBP1, MACROD1, MACROD2, MAGED1, MAGI1, MAOB, MAP3K20, MAP4, MAPK4, MAPKAPK2, MAPRE2, MAPT, MAST2, MAST4, MAT2A, MB, MBNL2, MBTPS1, MCTP2, MDH1, MEIS1, MEIS2, MFN2, MFSD11, MGAT4C, MGST3, MICAL3, MITF, MLF1, MLIP, MPC1, MPHOSPH9, MPP3, MPP7, MRAS, MROH1, MRPL15, MSI2, MSRB3, MTR, MTUS2, MXRA7, MYBPC3, MYH14, MYH6, MYH7, MYH7B, MYL2, MYL3, MYL4, MYLK3, MYO18A, MYO18B, MYOCD, MYOM1, MYOM2, MYOM3, MYOZ2, MYPN, N4BP2L2, NALCN, NBEA, NCAM1, NCEH1, NCKAP5, NDRG3, NDRG4, NDUFA10, NDUFS1, NEBL, NEDD4L, NEK10, NEXN, NFYC, NIBAN1, NIPSNAP2, NLGN1, NMNAT1, NMRK2, NNT, NOS1AP, NPAS2, NR4A3, NR6A1, NRAP, NRG2, NT5DC1, NTN1, NUAK1, NUDT4, OBSCN, OGDH, OXCT1, PABIR3, PACRG, PALLD, PALMD, PAM, PANK1, PARM1, PATJ, PCDH7, PCDH9, PCLO, PCNT, PCNX4, PDE3A, PDE4D, PDE4DIP, PDE7A, PDK4, PDLIM3, PDLIM5, PDZD2, PDZRN3, PEBP4, PERM1, PFKFB2, PFKP, PGM1, PHACTR1, PHLDB2, PIK3R1, PIP5K1B, PKIA, PKP2, PLAG1, PLCL1, PLCL2, PLCXD3, PLEC, PLEKHA5, PLEKHA7, PLIN5, PLN, PLPP7, PLXNA4, POPDC2, POR, PPARA, PPARGC1A, PPARGC1B, PPM1K, PPP1R12B, PPP1R13B, PPP1R13L, PPP1R14C, PPP1R1C, PPP1R3A, PPP1R9A, PPP2R3A, PPP2R5C, PPTC7, PRDM16, PRELID2, PRKAA2, PRKAG2, PRKAR1A, PRKN, PRMT9, PROX1, PSD3, PSME4, PTPN20, PTPN3, PXDNL, PXYLP1, PYGB, QKI, R3HDM2, RAB21, RABGAP1L, RALGPS1, RALYL, RAMP1, RAP1GAP2, RARB, RASGRP3, RBFOX1, RBM20, RBM24, RBPMS2, RCAN2, REEP1, RETREG1, RGS3, RGS6, RIC3, RICTOR, RILPL1, RNF122, RNF150, RNF207, ROR1, RPL3L, RRAD, RRAGD, RTN4RL1, RUBCN, RYR2, SAMD12, SAMD4A, SCN5A, SDHA, SEMA4B, SEMA5A, SESN1, SFXN4, SGCD, SGCG, SH3RF2, SHROOM3, SIK2, SIRT5, SLC16A1, SLC16A7, SLC1A3, SLC20A2, SLC22A5, SLC25A12, SLC25A20, SLC25A30, SLC25A36, SLC25A4, SLC27A1, SLC27A6, SLC2A12, SLC38A1, SLC39A14, SLC41A1, SLC45A4, SLC4A3, SLC4A4, SLC5A1, SLC7A2, SLC7A6, SLC8A1, SLCO5A1, SLMAP, SMIM8, SMPX, SMYD1, SMYD2, SNRPN, SNTA1, SORBS1, SORBS2, SORT1, SOX6, SPEG, SPHKAP, SPPL2A, SPTB, SPTBN4, SRGAP3, SRL, SSBP3, ST3GAL1, ST3GAL6, ST6GAL1, ST7, ST8SIA5, STARD7, STK33, STRBP, STRN, SVIL, SYNDIG1, SYNM, TACC2, TANC1, TANGO2, TBC1D1, TBC1D4, TBC1D8, TBX5, TCAP, TCEA3, TCP11L2, TECRL, TENM2, TENT5A, THRB, THSD4, TIAM2, TMEM116, TMEM117, TMEM120B, TMEM164, TMEM178B, TMEM182, TMEM245, TMEM38A, TMEM38B, TMEM65, TMEM67, TMEM71, TMOD1, TNIK, TNNI3, TNNT1, TNNT2, TOB2, TOM1L2, TPD52L1, TPM1, TRAK2, TRDN, TRIM54, TRIM55, TRIM63, TRIQK, TRPM4, TRPM7, TSPAN9, TTN, TXLNB, UBAC2, UBE2B, UBE2G1, UBE2H, UBE2O, UBE2QL1, UGT2B4, UNC45B, UQCRH, USH2A, USP13, USP2, USP28, VCL, VIPR2, VPS13A, VPS8, VWA8, VWC2, WDPCP, WIPI1, WNK2, WNT9A, XIRP1, XIRP2, XPR1, ZBTB43, ZCCHC2, ZHX2, ZMYND8, ZNF106, ZNF141, ZNF208, ZNF331, ZNF44, ZNF536, ZNF586, ZNF680, ZNF827, ZNF91, ZNRF1

Column: 41392_2024_1804_MOESM3_ESM.xlsx-EC-Unnamed_0
Genes (719): A2M, ABCB1, ABCC4, ABCG1, ABLIM3, ABR, ACER2, ACER3, ACSL5, ACTN1, ADA, ADAM10, ADAM15, ADAMTS1, ADAMTS9, ADARB1, ADCY4, ADD1, ADGRF5, ADGRG1, ADGRL4, ADIPOR2, AFAP1, AFAP1L1, AFDN, AHNAK, AIF1L, ALPL, ANGEL1, ANO2, ANXA2, ANXA3, APBB2, APOL3, APOLD1, APP, AQP1, ARAP3, ARGLU1, ARHGAP23, ARHGAP26, ARHGAP27, ARHGAP29, ARHGAP31, ARHGEF15, ARHGEF28, ARHGEF3, ARL15, ASAP1, ASRGL1, ASS1, ATOH8, ATP11C, ATP1A1, ATP8B1, B2M, B4GALT5, BACE2, BAIAP2, BAIAP2L1, BCAM, BCL2L1, BCL6B, BCR, BHLHE40, BMP6, BMPR2, BTNL9, C1orf21, CA8, CABP1, CACHD1, CADPS2, CALCRL, CAPN2, CARD10, CARD8, CARHSP1, CASKIN2, CASP10, CAV1, CAV2, CAVIN1, CAVIN2, CC2D2B, CCDC149, CCDC68, CCDC69, CCDC85A, CCDC88C, CCM2L, CCND3, CCNY, CD109, CD2AP, CD34, CD36, CD58, CD59, CD74, CD82, CD9, CD93, CDC14A, CDC37, CDC42, CDC42BPB, CDC42EP4, CDC42EP5, CDH23, CDH5, CDK17, CDR2, CEMIP2, CEP112, CERK, CFAP161, CFLAR, CHD7, CHIC2, CHN1, CHST3, CIITA, CLDN5, CLEC1A, CLIC2, CLIC4, CMIP, CMTM8, CNOT6L, CNTNAP3B, COBLL1, CPAMD8, CPNE8, CPXM2, CRACDL, CREB3L1, CRIM1, CRIP2, CRK, CRYBG3, CTBP2, CTIF, CTNNA1, CTNNB1, CTTNBP2NL, CXCL12, CYFIP1, CYP4B1, CYTH1, CYYR1, DAB2IP, DACH1, DENND3, DEPTOR, DGKE, DGKH, DHRS3, DIAPH1, DIPK2B, DISC1, DLL4, DMAC2, DNAJC18, DNM3, DOC2B, DOCK1, DOCK4, DOCK6, DOCK9, DPYSL3, DUSP22, DUSP5, DYNLT5, EBF3, ECE1, EEPD1, EFNB1, EFNB2, EGFL7, EHD2, EHD4, EIF2AK2, ELF2, ELF4, ELFN1, ELK3, ELMO1, EMCN, EML1, EMP1, ENDOD1, ENG, ENTPD1, EPAS1, EPB41L2, EPB41L4A, EPHA4, EPHB4, EPSTI1, ERG, ESAM, ESYT2, ETS1, ETS2, ETV6, EVA1C, EXD3, F8, FABP5, FAM171A1, FAM174B, FAM219A, FAR2, FAT4, FBXO34, FCHSD2, FDPS, FGD5, FKBP9, FLI1, FLNB, FLT1, FMNL2, FMNL3, FNBP1L, FOXN3, FRMD4A, FRYL, FUT8, FZD6, GALNT18, GARRE1, GATA2, GATAD2A, GCH1, GFOD1, GFOD2, GIMAP8, GIT1, GLCE, GMDS, GNAI1, GNAI2, GNAQ, GNB1, GNB4, GPRC5B, GRAMD1A, GRAPL, GRB10, GSE1, GYPC, HABP4, HDAC7, HDGFL3, HECW2, HEG1, HERC1, HERC6, HIF3A, HIP1, HIPK2, HIPK3, HLA-A, HLA-B, HLA-DRB1, HLA-E, HMCN1, HOXB3, HPCAL1, HRH1, HSD17B12, HSPA12B, HSPG2, HUS1, HYAL1, ICAM1, ICAM2, ID1, IFI27, IFI44, IFI44L, IGFBP4, IGFBP5, IL15, IL16, IL3RA, IL4R, IL6ST, INPP1, INPP5D, INSR, IP6K2, IQCK, IRAK3, ITGA1, ITGA5, ITGA6, ITPKB, ITPR2, ITPR3, ITSN2, JAG2, JAM2, JARID2, JCAD, KALRN, KANK3, KAT6A, KBTBD2, KCNB1, KCNIP4, KCNN3, KCTD15, KDR, KIAA1217, KIAA1549, KIAA1671, KIF13A, KIFC3, KITLG, KLF12, KLF2, KLF3, KLF4, KLF7, KLHL2, KLHL5, KLHL6, KRAS, LAMA5, LDB2, LDLR, LDLRAD4, LIFR, LIMK2, LIMS2, LLGL2, LMBR1, LMCD1, LNX1, LRCH1, LRMDA, LRP5, LRRC32, LRRC8A, LRRN2, LSS, LUZP1, MACF1, MALL, MALT1, MAMLD1, MAP2, MAP3K1, MAP3K11, MAPK11, MCC, MCF2L, MCTP1, MDFIC, MECOM, MED13L, MEF2A, MEF2C, MEOX1, MET, MFAP3, MFSD6, MGAT3, MGAT4A, MGLL, MICALL1, MIDN, MLEC, MLKL, MMRN2, MOB2, MRTFB, MSN, MSRA, MTSS1, MXD4, MYCT1, MYH9, MYO10, MYO15B, MYO1C, MYO1E, MYO5C, MYO6, MYRIP, NALF1, NAV1, NAV2, NBDY, NBPF15, NCALD, NCK1, NCOA3, NDNF, NDRG1, NDST1, NECTIN2, NEDD4, NEDD9, NES, NEURL1B, NFAT5, NFATC1, NFIB, NHERF2, NINJ2, NKTR, NLK, NLRC5, NLRP1, NMT2, NOD1, NOL4L, NOS3, NOSTRIN, NOTCH1, NOTCH4, NOVA2, NPDC1, NR5A2, NRP1, NRP2, NUCB2, NUDCD1, NUMB, NXN, OSBPL5, OSMR, P2RY8, PALD1, PALM, PARP14, PARP9, PARVB, PCDH1, PCDH17, PCED1B, PDE10A, PDE2A, PDE9A, PDGFB, PDLIM1, PEAK1, PECAM1, PELI1, PGM5, PHACTR2, PHLPP1, PICALM, PIEZO1, PIK3C2A, PIK3C2B, PIK3CB, PIP5K1C, PITPNC1, PITPNM2, PKN1, PKN3, PKP4, PLAT, PLCB1, PLCG1, PLCG2, PLEKHG1, PLEKHG5, PLPP1, PLPP3, PLSCR1, PLXDC2, PLXNA2, PLXND1, PML, PODXL, PPA1, PPARG, PPFIBP1, PPM1D, PPM1F, PPP1R16B, PPP2R5A, PPP3CC, PRAG1, PRCP, PREX1, PREX2, PRKCH, PRKD1, PRKD2, PRKD3, PRKX, PRSS23, PRTG, PTCHD4, PTGDR, PTK2, PTPN12, PTPN14, PTPN5, PTPRB, PTPRG, PTPRM, PXN, RAB27A, RAC1, RAI14, RALGAPA2, RALY, RAMP3, RAP1B, RAPGEF1, RAPGEF2, RAPGEF3, RAPGEF4, RAPGEF5, RASAL2, RASGRF2, RASIP1, RASSF1, RB1, RBFOX2, RBMS2, RDH10, RDX, RELL1, RFTN1, RFX3, RGCC, RGS12, RGS16, RHOA, RHOJ, RIN2, RIN3, RIPOR1, RNF115, RNF125, RNF144B, RNF220, ROBO4, RPGR, RPH3AL, RPS6KA2, RUNDC3B, RUNX1T1, S1PR1, SASH1, SDCBP, SEC14L1, SELE, SEMA3F, SEMA6A, SEMA6B, SEPTIN9, SGK1, SH2B2, SH2D3C, SH3BGRL2, SH3BP2, SH3BP4, SH3RF3, SHANK3, SHE, SHISA5, SHROOM2, SHROOM4, SKAP2, SKIL, SLC1A1, SLC25A29, SLC2A3, SLC35G2, SLC44A2, SLC48A1, SLC6A6, SLC9C1, SLCO2A1, SLCO4A1, SLFN5, SMAD1, SMAD6, SMAD7, SMAD9, SMAGP, SMARCA2, SNRK, SNTG2, SORBS3, SOX13, SOX18, SOX7, SP100, SP110, SPAAR, SPAG9, SPARCL1, SPNS2, SPRY1, SPTAN1, SPTBN1, SRGAP2, SSH1, ST3GAL2, ST6GALNAC3, ST8SIA4, ST8SIA6, STC1, STIM2, STK10, STOM, STOX2, STX12, STXBP1, SULF2, SUN1, SUSD6, SWAP70, SYNE1, SYNE2, SYNPO, TACC1, TAFA5, TAMALIN, TAOK2, TBC1D22A, TBC1D9, TBCD, TCEA2, TCF15, TCF4, TCF7L1, TCIM, TDRD10, TEAD4, TECPR1, TEK, TGFBR2, TGM2, THBD, THSD1, THSD7A, TIE1, TIMP3, TINAGL1, TIPE1, TJP1, TM4SF1, TMCC3, TMEM184B, TMEM204, TMEM255B, TMEM44, TMOD3, TMSB10, TMTC1, TMTC2, TNFAIP1, TNFRSF10A, TNFRSF10B, TNFRSF10D, TNFRSF1B, TNNT3, TNXB, TPM4, TPO, TPST1, TPST2, TPTEP2-CSNK1E, TRIM5, TRIO, TRIOBP, TSC22D1, TSHZ2, TSPAN14, TSPAN18, TTC19, TUBB6, UACA, UBE2J1, UNC13B, UNC5B, USHBP1, UTRN, UVRAG, VEGFC, VGLL4, VWF, WARS1, WNK1, WNT2B, WNT9B, WT1, WWC2, WWC3, WWTR1, XAF1, YEATS2, YES1, ZBTB46, ZBTB7C, ZC3HAV1, ZDHHC20, ZFYVE28, ZMIZ1, ZNF160, ZNF347, ZNF366, ZNF385D, ZNF423, ZNF608, ZNF83, ZSWIM6

Column: 41392_2024_1804_MOESM3_ESM.xlsx-EC-gene
Genes (738): A2M, ABCB1, ABCC4, ABCG1, ABLIM3, ABR, ACER2, ACER3, ACSL5, ACTN1, ACTN4, ADA, ADAM10, ADAM15, ADAMTS1, ADAMTS9, ADARB1, ADCY4, ADD1, ADGRF5, ADGRG1, ADGRL4, ADIPOR2, AFAP1, AFAP1L1, AFDN, AHNAK, AIF1L, ALPL, ANGEL1, ANO2, ANXA2, ANXA3, APBB2, APOL3, APOLD1, APP, AQP1, ARAP3, ARGLU1, ARHGAP23, ARHGAP26, ARHGAP27, ARHGAP29, ARHGAP31, ARHGEF15, ARHGEF28, ARHGEF3, ARL15, ASAP1, ASRGL1, ASS1, ATOH8, ATP11C, ATP1A1, ATP8B1, B2M, B4GALT5, BACE2, BAIAP2, BAIAP2L1, BCAM, BCL2L1, BCL6B, BCR, BHLHE40, BMP6, BMPR2, BTNL9, C1orf21, CA8, CABP1, CACHD1, CADPS2, CALCRL, CAPN2, CARD10, CARD8, CARHSP1, CASKIN2, CASP10, CAV1, CAV2, CAVIN1, CAVIN2, CC2D2B, CCDC149, CCDC68, CCDC69, CCDC85A, CCDC88C, CCM2L, CCND3, CCNY, CD109, CD2AP, CD34, CD36, CD58, CD59, CD74, CD82, CD9, CD93, CDC14A, CDC37, CDC42, CDC42BPB, CDC42EP4, CDC42EP5, CDH13, CDH23, CDH5, CDK17, CDK6, CDR2, CEMIP2, CEP112, CERK, CFAP161, CFLAR, CHD7, CHIC2, CHN1, CHST3, CIITA, CLDN5, CLEC1A, CLIC2, CLIC4, CLIC5, CMIP, CMTM8, CNKSR3, CNOT6L, CNTNAP3B, COBLL1, CPAMD8, CPNE8, CPXM2, CRACDL, CREB3L1, CRIM1, CRIP2, CRK, CRYBG3, CTBP2, CTIF, CTNNA1, CTNNB1, CTNNBIP1, CTTNBP2NL, CXCL12, CYFIP1, CYP4B1, CYTH1, CYYR1, DAB2IP, DACH1, DENND3, DEPTOR, DGKE, DGKH, DHRS3, DIAPH1, DIPK2B, DISC1, DLL4, DMAC2, DNAJC18, DNM3, DOC2B, DOCK1, DOCK4, DOCK6, DOCK9, DPYSL3, DUSP22, DUSP5, DYNLT5, DYSF, EBF3, ECE1, EEPD1, EFNB1, EFNB2, EGFL7, EHD2, EHD4, EIF2AK2, ELF2, ELF4, ELFN1, ELK3, ELMO1, EMCN, EML1, EMP1, ENDOD1, ENG, ENTPD1, EPAS1, EPB41L2, EPB41L4A, EPHA4, EPHB4, EPSTI1, ERG, ESAM, ESYT2, ETS1, ETS2, ETV6, EVA1C, EXD3, F8, FABP5, FAM171A1, FAM174B, FAM219A, FAR2, FAT4, FBXO34, FCHSD2, FDPS, FGD5, FKBP9, FLI1, FLNB, FLT1, FMNL2, FMNL3, FNBP1L, FOXN3, FRMD4A, FRYL, FUT8, FZD6, GALNT18, GARRE1, GATA2, GATAD2A, GCH1, GFOD1, GFOD2, GIMAP8, GIT1, GLCE, GMDS, GNAI1, GNAI2, GNAQ, GNB1, GNB4, GPRC5B, GRAMD1A, GRAPL, GRB10, GSE1, GYPC, HABP4, HDAC7, HDGFL3, HECW2, HEG1, HERC1, HERC6, HIF3A, HIP1, HIPK2, HIPK3, HLA-A, HLA-B, HLA-DRB1, HLA-E, HMCN1, HOXB3, HPCAL1, HRH1, HSD17B12, HSPA12B, HSPG2, HUS1, HYAL1, ICA1, ICAM1, ICAM2, ID1, IFI27, IFI44, IFI44L, IGFBP4, IGFBP5, IL15, IL16, IL3RA, IL4R, IL6ST, INPP1, INPP5D, INSR, IP6K2, IQCK, IRAK3, ITGA1, ITGA5, ITGA6, ITGA9, ITPKB, ITPR2, ITPR3, ITSN2, JAG2, JAM2, JARID2, JCAD, KALRN, KANK3, KAT6A, KBTBD2, KCNB1, KCNIP4, KCNN3, KCTD15, KDR, KIAA1217, KIAA1549, KIAA1671, KIF13A, KIFC3, KITLG, KLF12, KLF2, KLF3, KLF4, KLF7, KLHL2, KLHL5, KLHL6, KRAS, LAMA5, LDB2, LDLR, LDLRAD4, LIFR, LIMCH1, LIMK2, LIMS2, LLGL2, LMBR1, LMCD1, LNX1, LRCH1, LRMDA, LRP5, LRRC32, LRRC8A, LRRN2, LSS, LUZP1, MACF1, MAGI1, MALL, MALT1, MAMLD1, MAP2, MAP3K1, MAP3K11, MAPK11, MCC, MCF2L, MCTP1, MDFIC, MECOM, MED13L, MEF2A, MEF2C, MEOX1, MET, MFAP3, MFSD6, MGAT3, MGAT4A, MGLL, MICALL1, MIDN, MLEC, MLKL, MMRN2, MOB2, MRTFB, MSN, MSRA, MTSS1, MXD4, MYCT1, MYH9, MYO10, MYO15B, MYO18A, MYO1C, MYO1E, MYO5C, MYO6, MYRIP, NALF1, NAV1, NAV2, NBDY, NBPF15, NCALD, NCK1, NCOA3, NDNF, NDRG1, NDST1, NECTIN2, NEDD4, NEDD9, NES, NEURL1B, NFAT5, NFATC1, NFIB, NHERF2, NINJ2, NKTR, NLK, NLRC5, NLRP1, NMT2, NOD1, NOL4L, NOS3, NOSTRIN, NOTCH1, NOTCH4, NOVA2, NPDC1, NR5A2, NRP1, NRP2, NUAK1, NUCB2, NUDCD1, NUMB, NXN, OSBPL5, OSMR, P2RY8, PALD1, PALM, PALMD, PARP14, PARP9, PARVB, PCDH1, PCDH17, PCED1B, PDE10A, PDE2A, PDE9A, PDGFB, PDLIM1, PEAK1, PECAM1, PELI1, PGM5, PHACTR2, PHLPP1, PICALM, PIEZO1, PIK3C2A, PIK3C2B, PIK3CB, PIP5K1C, PITPNC1, PITPNM2, PKN1, PKN3, PKP4, PLAT, PLCB1, PLCG1, PLCG2, PLEKHG1, PLEKHG5, PLPP1, PLPP3, PLSCR1, PLXDC2, PLXNA2, PLXND1, PML, PODXL, PPA1, PPARG, PPFIBP1, PPM1D, PPM1F, PPP1R13B, PPP1R16B, PPP2R5A, PPP3CC, PRAG1, PRCP, PREX1, PREX2, PRKCH, PRKD1, PRKD2, PRKD3, PRKX, PRSS23, PRTG, PTCHD4, PTGDR, PTK2, PTPN12, PTPN14, PTPN5, PTPRB, PTPRG, PTPRM, PXN, RAB27A, RAC1, RAI14, RALGAPA2, RALY, RAMP3, RAP1B, RAPGEF1, RAPGEF2, RAPGEF3, RAPGEF4, RAPGEF5, RASAL2, RASGRF2, RASGRP3, RASIP1, RASSF1, RB1, RBFOX2, RBMS2, RDH10, RDX, RELL1, RFTN1, RFX3, RGCC, RGS12, RGS16, RGS3, RHOA, RHOJ, RIN2, RIN3, RIPOR1, RNF115, RNF125, RNF144B, RNF220, ROBO4, RPGR, RPH3AL, RPS6KA2, RUNDC3B, RUNX1T1, S1PR1, SASH1, SDCBP, SEC14L1, SELE, SEMA3F, SEMA6A, SEMA6B, SEPTIN9, SGK1, SH2B2, SH2D3C, SH3BGRL2, SH3BP2, SH3BP4, SH3RF3, SHANK3, SHE, SHISA5, SHROOM2, SHROOM4, SKAP2, SKIL, SLC1A1, SLC25A29, SLC2A3, SLC35G2, SLC44A2, SLC48A1, SLC6A6, SLC9C1, SLCO2A1, SLCO4A1, SLFN5, SMAD1, SMAD6, SMAD7, SMAD9, SMAGP, SMARCA2, SNRK, SNTG2, SORBS3, SOX13, SOX18, SOX7, SP100, SP110, SPAAR, SPAG9, SPARCL1, SPNS2, SPRY1, SPTAN1, SPTBN1, SRGAP2, SSH1, ST3GAL2, ST6GALNAC3, ST8SIA4, ST8SIA6, STC1, STIM2, STK10, STOM, STOX2, STX12, STXBP1, SULF2, SUN1, SUSD6, SWAP70, SYNE1, SYNE2, SYNPO, TACC1, TAFA5, TAMALIN, TAOK2, TBC1D22A, TBC1D9, TBCD, TCEA2, TCF15, TCF4, TCF7L1, TCIM, TDRD10, TEAD4, TECPR1, TEK, TGFBR2, TGM2, THBD, THSD1, THSD7A, TIE1, TIMP3, TINAGL1, TIPE1, TJP1, TM4SF1, TMCC3, TMEM184B, TMEM204, TMEM255B, TMEM44, TMOD3, TMSB10, TMTC1, TMTC2, TNFAIP1, TNFRSF10A, TNFRSF10B, TNFRSF10D, TNFRSF1B, TNNT3, TNXB, TPM4, TPO, TPST1, TPST2, TPTEP2-CSNK1E, TRIM5, TRIO, TRIOBP, TSC22D1, TSHZ2, TSPAN14, TSPAN18, TSPAN9, TTC19, TUBB6, UACA, UBE2J1, UNC13B, UNC5B, USHBP1, UTRN, UVRAG, VEGFC, VGLL4, VWF, WARS1, WNK1, WNT2B, WNT9B, WT1, WWC2, WWC3, WWTR1, XAF1, YEATS2, YES1, ZBTB46, ZBTB7C, ZC3HAV1, ZDHHC20, ZFYVE28, ZMIZ1, ZNF160, ZNF347, ZNF366, ZNF385D, ZNF423, ZNF608, ZNF83, ZNRF1, ZSWIM6

Column: 41392_2024_1804_MOESM3_ESM.xlsx-endoEC-Unnamed_0
Genes (264): AAMDC, ABCA1, ABCC1, ACVR1, ADAMTSL1, ADGRG6, ADIRF, AK5, AKR1C1, AKR1E2, AKT3, ALDH1A2, ALDH2, ANKS1A, ANO6, ANPEP, ANXA4, APCDD1, ARFGEF2, ARHGAP25, ARRB1, ART4, ASAP2, ATL2, ATP10A, ATP10D, ATP8A1, AUTS2, BCAR3, BCL2L11, BCR, BIK, BMPER, BMX, BPTF, CALCOCO2, CAMK1D, CCDC3, CCDC50, CD99, CDC42BPA, CDH11, CEACAM19, CGNL1, CHD9, CHST15, CHSY1, CLASP1, CNTN4, CNTNAP3, COL3A1, COLEC11, CPNE2, CRACR2A, CTPS1, CYP20A1, DAPK1, DENND1A, DENND4C, DGKI, DHFR, DHRS7B, DKK2, DKK3, DNAJC5G, DNM2, EDNRB, ELN, ENTREP2, EPN1, EXOC3L2, F5, FAM13C, FAM222B, FBXO42, FKBP5, FLRT2, FLVCR2, FNBP1, FOXC1, FOXO1, FOXO3, FOXP1, FRMD4B, GAB1, GNA14, GPBP1L1, GPM6A, GSN, GULP1, HIBCH, HLF, HS3ST1, HS6ST1, IFT122, IKBKB, IL1R1, IL33, INHBA, INTS6, ITGA10, ITGA2, ITGA8, ITGB4, ITPRID2, ITSN1, KIF13B, KLHL13, KLHL32, KLHL4, LEPR, LIMA1, LRATD1, LRBA, LRIG3, LRP1, MACO1, MAMDC2, MAOA, MAPK14, MASP1, MATN2, MCU, MDFIC, MEGF9, MICAL2, MKLN1, MMP28, MMRN1, MT-ATP6, MT-CO1, MT-CO2, MT-CO3, MT-CYB, MT-ND1, MT-ND2, MT-ND3, MT-ND4, MT-ND5, MT-ND6, MTMR2, MYH11, NASP, NECAB1, NFATC2, NFATC3, NFIA, NFKBIA, NHSL2, NHSL3, NLRP11, NPR1, NPR3, NRG1, NRG3, ODF2L, OPCML, PALM, PAPSS2, PARD3B, PCDH11X, PCDH11Y, PCDH15, PDE7B, PDK3, PELI2, PHKA1, PIAS1, PKHD1L1, PLA1A, PLA2G4A, PLA2G5, PLD1, PLLP, PLVAP, PODXL, POF1B, POSTN, PPARG, PPCDC, PPM1H, PRKAR1B, PRKAR2B, PRMT8, PRR5, PTCH1, PTGIS, PTGS1, PWWP3B, QSOX1, RAB11FIP3, RAB31, RAF1, RANBP3L, RAPH1, RASSF8, RBM6, RBMS3, RFTN2, RGL3, RHOU, RILPL2, RUSC2, SCD5, SELP, SEMA3A, SEPTIN10, SERPINB9, SETBP1, SIPA1L1, SLC12A6, SLC22A23, SLC41A2, SLC44A5, SMG6, SMOC1, SMTNL2, SNCAIP, SNED1, SNTB2, SNX8, SOS1, SPACA6, SPARC, SPATA6L, SPATS2, SRPK2, ST3GAL5, SUSD4, TAL1, TANC2, TCN2, TEAD1, TEAD2, TECTA, TFPI, TIPARP, TLE1, TMEM100, TMEM108, TMEM132C, TMEM150C, TPK1, TRABD2B, TRIM2, TRPM3, TSACC, TSC2, TSPAN5, TXNDC16, UNC13C, VAV3, VCAM1, VIPR1, WASF2, WBP1L, WIPF3, WNK3, WSB1, ZBTB16, ZDHHC14, ZHX3, ZNF521, ZNF678

Column: 41392_2024_1804_MOESM3_ESM.xlsx-endoEC-gene
Genes (488): AAMDC, ABCA1, ABCC1, ABCG1, ABR, ACTN1, ACVR1, ADAMTSL1, ADD1, ADGRF5, ADGRG6, ADIRF, AFAP1L1, AK5, AKR1C1, AKR1E2, AKT3, ALDH1A2, ALDH2, ALPL, ANKS1A, ANO6, ANPEP, ANXA4, APCDD1, ARAP3, ARFGEF2, ARGLU1, ARHGAP25, ARHGAP26, ARHGAP29, ARHGAP31, ARRB1, ART4, ASAP1, ASAP2, ATL2, ATP10A, ATP10D, ATP8A1, ATP8B1, AUTS2, BAIAP2, BCAR3, BCL2L1, BCO2, BCR, BIK, BMP6, BMPER, BMPR1B, BMPR2, BMX, BPTF, CADPS2, CALCOCO2, CALCRL, CAMK1D, CAV2, CAVIN2, CC2D2B, CCDC3, CCDC50, CCND3, CD2AP, CD34, CD9, CD99, CDC14A, CDC42BPA, CDC42EP5, CDH11, CDH13, CEACAM19, CEMIP2, CFLAR, CGNL1, CHD9, CHIC2, CHN1, CHST15, CHST3, CHSY1, CLASP1, CMIP, CNKSR3, CNTN4, CNTNAP3, CNTNAP3B, COL3A1, COLEC11, CPNE2, CRACR2A, CRIM1, CTPS1, CTTNBP2NL, CYP20A1, CYTH1, DAPK1, DENND1A, DENND4C, DGKI, DHFR, DHRS3, DHRS7B, DKK2, DKK3, DNAJC18, DNAJC5G, DNM2, DOCK4, DOCK6, DOCK9, ECE1, EDNRB, EFNB2, EGFL7, ELK3, ELMO1, ELN, EMCN, EML1, ENG, ENTPD1, ENTREP2, EPB41L2, EPB41L4A, EPB41L4B, EPHA4, EPHB4, EPN1, ERG, ESAM, ETS1, EVA1C, EXOC3L2, F5, FAM13C, FAM222B, FBXO34, FBXO42, FCHSD2, FDPS, FGD5, FKBP5, FLI1, FLNB, FLRT2, FLVCR2, FNBP1, FOXC1, FOXO1, FOXO3, FOXP1, FRMD4B, GAB1, GARRE1, GATA6, GLCE, GMDS, GNA14, GNAQ, GNB1, GPBP1L1, GPM6A, GRAPL, GSN, GULP1, HECW2, HIBCH, HIF3A, HIPK2, HLF, HMCN1, HS3ST1, HS6ST1, HSD17B12, HSPG2, HYAL1, IFT122, IKBKB, IL1R1, IL33, IL4R, IL6ST, INHBA, INPP1, INTS6, IRAK3, ITGA10, ITGA2, ITGA5, ITGA8, ITGA9, ITGB4, ITPR2, ITPRID2, ITSN1, KANK1, KANK3, KCNIP4, KCNN3, KIAA1671, KIF13B, KIFC3, KLHL13, KLHL3, KLHL4, LDB2, LDLRAD4, LEPR, LIFR, LIMA1, LIMS2, LRATD1, LRBA, LRIG1, LRIG3, LRMDA, MACO1, MAMDC2, MAOA, MAPK14, MASP1, MATN2, MCU, MDFIC, MECOM, MEGF9, MGAT4A, MICAL2, MKLN1, MMP28, MMRN1, MT-ATP6, MT-CO1, MT-CO2, MT-CO3, MT-CYB, MT-ND1, MT-ND2, MT-ND3, MT-ND4, MT-ND5, MT-ND6, MTMR2, MTUS2, MYH11, MYO10, MYO15B, MYRIP, NALF1, NASP, NCOA3, NECAB1, NEDD4, NEDD4L, NEDD9, NFATC2, NFATC3, NFIA, NFIB, NFKBIA, NHERF2, NHSL2, NHSL3, NINJ2, NLRP1, NOS3, NOSTRIN, NOTCH1, NOVA2, NPR1, NPR3, NRG1, NRG3, NRP2, NTN1, NUCB2, NUMB, NXN, ODF2L, OPCML, PALD1, PALM, PAPSS2, PARD3B, PCDH11X, PCDH11Y, PCDH15, PCDH7, PCED1B, PDE7B, PDK3, PECAM1, PELI2, PGM5, PHKA1, PHLPP1, PIAS1, PIEZO1, PIK3C2A, PIK3C2B, PITPNC1, PKHD1L1, PLA1A, PLA2G4A, PLA2G5, PLAT, PLCG1, PLCXD3, PLD1, PLLP, PLVAP, PLXDC2, PLXNA2, PLXND1, PODXL, POF1B, POSTN, PPARG, PPCDC, PPFIBP1, PPM1H, PPP1R16B, PPP3CC, PRAG1, PRCP, PRKAR1B, PRKAR2B, PRKCH, PRKD2, PRKX, PRMT8, PRR5, PRSS23, PTCH1, PTCHD4, PTGIS, PTGS1, PTPN14, PTPN3, PTPRB, PWWP3B, PXN, QSOX1, RAB11FIP3, RAB27A, RAB31, RAF1, RAI14, RALGAPA2, RANBP3L, RAPGEF4, RAPGEF5, RAPH1, RASAL2, RASIP1, RASSF8, RBM6, RBMS3, RDX, RFTN2, RGL3, RGS3, RHOJ, RHOU, RILPL2, RIN2, RNF115, RNF144B, RPH3AL, RTN4RL1, RUSC2, SCD5, SEC14L1, SELP, SEMA3A, SEPTIN10, SERPINB9, SETBP1, SH2D3C, SHANK3, SHE, SHROOM2, SHROOM4, SIPA1L1, SLC12A6, SLC22A23, SLC25A29, SLC35G2, SLC41A2, SLC44A2, SLC44A5, SLCO2A1, SMAD1, SMAD6, SMAD9, SMG6, SMOC1, SMTNL2, SNCAIP, SNED1, SNTB2, SNTG2, SNX8, SORBS3, SOS1, SPACA6, SPAG9, SPARC, SPARCL1, SPATA6L, SPATS2, SPTAN1, SPTBN1, SRGAP2, SRPK2, ST3GAL1, ST3GAL5, ST6GAL1, ST6GALNAC3, ST8SIA6, STOX2, SULF2, SUSD4, SYNE2, TACC1, TAL1, TANC2, TCF7L1, TCN2, TEAD1, TEAD2, TECTA, TEK, TFPI, TGFBR2, TGM2, TIAM2, TIE1, TIPARP, TIPE1, TLE1, TMEM100, TMEM108, TMEM132C, TMEM150C, TMEM38A, TMEM44, TMOD1, TMTC1, TNFRSF10B, TPK1, TPST2, TRABD2B, TRIM2, TRPM3, TSACC, TSC2, TSC22D1, TSPAN14, TSPAN18, TSPAN5, TXNDC16, UNC13B, UNC13C, VAV3, VCAM1, VGLL4, VIPR1, WASF2, WBP1L, WIPF3, WNK1, WNK3, WNT2B, WNT9B, WSB1, ZBTB16, ZBTB46, ZDHHC14, ZHX3, ZMYND8, ZNF366, ZNF521, ZNF678, ZNF83

Column: 41392_2024_1804_MOESM3_ESM.xlsx-FB-Unnamed_0
Genes (517): ABCA10, ABCA6, ABCA8, ABCA9, ABI3BP, ABL1, ABTB2, ACSL4, ACSM3, ADAM19, ADAMTS19, ADAMTS2, ADAMTS5, ADAMTSL2, ADAMTSL3, ADCY1, ADCY2, ADD3, ADGRB3, ADGRD1, ADGRL3, ADH1B, ADRA1B, AEBP1, AFF3, AHI1, AKAP12, ALDH1A3, AMOTL1, AMPH, ANGPT1, ANKRD44, ANKS1B, ANOS1, ANTXR1, ANTXR2, ANXA5, AOX1, APOD, APOE, ARB2A, ARHGAP10, ARHGAP21, ARHGAP22, ARHGAP24, ARHGAP32, ARMC9, ARSJ, ASCC3, ASPH, AXL, B4GALT1, BACH2, BCAT1, BCL2, BCL6, BGN, BICC1, BICD1, BLTP3B, BMERB1, BNC2, BNIP3L, BOC, C1GALT1, C1R, C1RL, C1S, C3, C7, C8orf34, CAB39L, CABLES1, CALU, CARMIL1, CASK, CASTOR2, CATSPERB, CBLB, CBR3, CCDC146, CCDC57, CCDC80, CCN1, CCN2, CDH19, CDK14, CDK8, CDKL1, CELF2, CENPP, CEP126, CEP164, CFD, CFH, CHRDL2, CHST7, CHSY3, CLMP, CLSTN2, CMKLR2, CMSS1, CNKSR2, COL12A1, COL15A1, COL1A2, COL24A1, COL28A1, COL4A1, COL4A2, COL4A3, COL4A4, COL5A1, COL5A2, COL5A3, COL6A1, COL6A2, COL6A3, COL6A6, COL8A1, COLEC12, CORO2B, CPQ, CREB3L2, CREB5, CRLF1, CRTC1, CSTPP1, CTTNBP2, CYBRD1, CYP1B1, CYP27A1, CYP7B1, DCBLD2, DCLK1, DCN, DDAH1, DDHD1, DDR2, DIO2, DNM1, DNMT1, DOCK5, DOK5, DOK6, DPT, DPYD, DRAM1, DYNC2H1, EBF1, EBF2, ECHDC2, EDIL3, EEIG2, EFCC1, EFEMP1, EFHD1, EGFR, EGLN3, EGR1, ELF1, EMP2, ENOX2, EPHA3, EPHA6, ERRFI1, ESR1, ETHE1, EVC2, EXT1, F2R, FAM107B, FAM110B, FAM114A1, FAM13A, FAM20C, FAP, FAXDC2, FBLN1, FBLN2, FBLN5, FBN1, FBXL7, FBXO17, FGF14, FGF7, FMO2, FN1, FNDC3B, FOXP2, FREM1, FRMD6, FSTL1, FYN, GAB2, GALNT10, GALNT15, GALNT7, GAS7, GASK1B, GFPT2, GFRA1, GHR, GLI2, GLI3, GLIS3, GNA12, GPC6, GPM6B, GPR173, GPRC5A, GPX3, GRK5, GXYLT2, HAS2, HEYL, HLCS, HMCN2, HNMT, HS6ST2, HSD17B11, HTR4, HTRA3, ICA1L, IER3, IGF1, IL15RA, INPP4A, IRS2, ITGA11, ITGB5, ITGBL1, ITIH5, ITPR1, KAZN, KCNIP1, KCNS3, KCNT2, KCTD8, KHDRBS3, KIAA0040, KIAA0513, KIAA1755, KIF5C, KLHL29, LAMA2, LAMB1, LAMC1, LDLRAD3, LGR4, LHFPL2, LIPH, LITAF, LMO4, LMX1B, LOXL1, LPAR1, LPCAT2, LRFN5, LRP1, LRRK1, LRRK2, LRRTM4, LSAMP, LSP1, LTBP2, LTBP4, MAGI2, MAML2, MAN2A1, MAPK10, MARCHF3, MB21D2, MBP, MCUB, MEDAG, MFAP5, MFGE8, MGP, MGST1, MID1, MLXIP, MME, MMP2, MN1, MOB3B, MOXD1, MPZL1, MRC2, MRTFA, MTHFD1L, MTUS1, MUSK, MYCBP2, NAALADL2, NAV3, NCAM2, NCOA7, NEGR1, NFE2L2, NFIX, NFKBIZ, NID2, NLGN4X, NLGN4Y, NNMT, NOTCH2, NOVA1, NOX4, NPAS3, NRK, NTN4, NTRK1, NUMBL, OAF, OPHN1, OSBPL9, OXR1, PAG1, PAPPA, PCNX2, PCOLCE2, PCSK5, PCSK6, PDE1A, PDE3B, PDE5A, PDGFD, PDGFRL, PGAP1, PHF14, PHF3, PHLDB1, PID1, PKD2, PKNOX2, PLA2G2A, PLA2R1, PLAC9, PLAGL1, PLCH1, PLEKHA6, PLEKHH2, PLOD2, PLSCR4, PLXDC1, PODN, PPM1B, PRELP, PRICKLE1, PRICKLE2, PRKCA, PRR16, PRRX1, PRRX2, PTBP2, PTBP3, PTGFR, PTGIR, PTN, PTPN13, PTPRD, PTPRS, PTPRT, PXDC1, PXDN, PXK, RAB8B, RAD9A, RADIL, RARRES1, RASA3, RBMS1, REPS1, RERG, RGMA, RGS22, RHOBTB3, RHPN2, RIF1, RND3, RNF144A, RNF24, ROBO1, ROR2, RORA, RRBP1, RSRP1, RTN4, RUFY3, RUNX1, RUNX2, SAMHD1, SCARA5, SCCPDH, SCN7A, SDC2, SDK1, SEC24D, SEPTIN11, SERINC5, SERPINE1, SERPINE2, SERPINF1, SERPING1, SESN3, SESTD1, SETD7, SGCE, SGIP1, SH3BP5, SH3D19, SH3PXD2B, SLC20A1, SLC22A15, SLC24A2, SLC25A13, SLC2A13, SLC35D4, SLC4A7, SLC9A9, SLIT2, SMAD3, SMC5, SMIM14, SMOC2, SMURF2, SNTB1, SNX9, SOBP, SORCS1, SPATA6, SPOCK1, SPON1, SPRED2, SPSB1, SRGAP1, SRPX, SRPX2, SSBP2, SSH2, SSX2IP, ST8SIA1, STAG1, STAMBPL1, STARD9, STEAP4, STK17B, STK3, STON2, SULF1, SUSD1, SVEP1, SYTL4, TANK, TBC1D16, TBX15, TBX18, TBX20, TC2N, TCF7L2, TENM1, TENM4, TFPI, TGFB2, TGFBR3, THADA, THBS1, THBS2, TIAM1, TIMP1, TIMP2, TLL2, TLN2, TMEM135, TMEM144, TMEM45A, TNFAIP6, TNFRSF19, TNXB, TOP6BL, TPCN1, TPRG1, TRERF1, TRIM8, TRIM9, TRPS1, TSHZ3, TTC28, TTC39C, TTLL7, TULP3, TWIST2, UAP1, UGDH, UGGT2, UNC5C, USP53, USP54, UST, VASH2, VCAN, VGLL3, VIT, VPS13B, WASF3, WDR19, WWOX, XYLT1, ZBTB20, ZCCHC7, ZEB1, ZFP36L2, ZFPM2, ZNF704, ZNF708, ZSWIM4
